Paper: PMC8696176
Source: Rummagene, which extracts columns of genes from supplementary tables. Genes are given as human symbols even where the study used another organism, and not in the table's order.

Column: fnmol-14-765712.nxml--Gene_name
Caption: GREM1, CYP1B1, IGFBP3, F3, SPRY2, CDK1, COL1A2, ACTA2, ID1, TMSB4X, SDC1, NR2F1, and COL1A1 (**Table 4**)  Statistics of DRE sequences in 14 migration-related gene promotersIL24GREM1CYP1B1IGFBP3F3SPRY2CDK1COL1A2ACTA2ID1TMSB4XSDC1NR2F1COL1A1
Genes (14): IGFBP3, CDK1, CYP1B1, IL24, SPRY2, NR2F1, COL1A2, COL1A1, TMSB4X, ID1, GREM1, F3, ACTA2, SDC1
